Paper: PMC12286020
Gene lists read by software from the paper's tables and supplementary files (Rummagene). Names were converted to human gene symbols, whatever the organism studied; row order is not kept.

Column: ncrna-11-00054.nxml-Table_1-Gene_ID; ncrna-11-00054.nxml-Table_1-Name
Genes (44): CCL7, CX3CL1, GBP1, RPS6KB1, ZFP36L1, DAB2IP, ICAM1, MAP3K21, TIMP3, MAP4K4, FN1, MAP3K4, DUSP4, CCL2, CCL5, CAMK2N1, CHI3L1, ZFP36L2, RPS6KA1, MAP3K9, RGS14, ERBB2, NTRK2, MAPK1, BMP2, BAALC, MAP3K2, CCL26, MAPK11, MAP3K14, PDGFRB, CD74, RPS6KA4, TIPE3, MAPK10, NELFE, MAP3K8, MAP2K4, CCL8, RPS6KA3, CFLAR, ANGPT1, EPHA5, MAPK8IP3

Column: ncrna-11-00054.nxml-Table_2-Gene_ID; ncrna-11-00054.nxml-Table_2-Name
Genes (42): CCNJ, OSBPL9, TP53I11, CDK5RAP3, CDK2AP1, MDM4, CDK20, SREBF1, CCNB3, MYCT1, CDKN1C, CCND3, DHCR7, CDK14, TP53RK, CCNH, CCNG1, TP53I13, SREBF2, CDK2, TP53INP1, CDK9, SC5D, TP53INP2, OSBPL6, NPC1L1, EVI2B, LSS, CDKN2D, CDK12, CH25H, OSBPL5, CDK5, CDK15, CCNL1, OSBPL1A, CCND2, DHCR24, MLXIPL, CINP, CDKN1A, CCNL2
